Paper: PMC12652043
Gene lists read by software from the paper's tables and supplementary files (Rummagene). Names were converted to human gene symbols, whatever the organism studied; row order is not kept.

Column: genes-16-01273.nxml-Table_1-Main_Genes
Genes (27): ACTC1, ACTN2, BAG3, DES, DSC2, DSG2, DSP, FHOD3, FLNC, JPH2, JUP, LMNA, MYBPC3, MYH7, MYL2, MYL3, PKP2, PLN, RBM20, SCN5A, TMEM43, TNNC1, TNNI3, TNNT2, TPM1, TTN, VCL
